Paper: PMC6702871
Gene lists read by software from the paper's tables and supplementary files (Rummagene). Names were converted to human gene symbols, whatever the organism studied; row order is not kept.

Column: fimmu-10-01947.nxml--Gene_symbol
Caption: to identify macrophages and lymphocyte populations with appropriate antibodies and isotype controls listed in **Table 2**  List of fluorescent reagents (mouse IgG1 antibodies)CD68CD163CD56CD8CD3CD4CD20CD127IL-17
Genes (16): SLC4A7, ALOX15, HRH1, IDO1, IL15, IL15RA, CTSC, HESX1, IL2RA, TNFSF10, TNF, FN1, CCL13, CXCL9, IL17A, CCL23

Column: fimmu-10-01947.nxml--Antibody
Genes (7): CD68, IL7R, CD8A, IL17A, NCAM1, CD163, CD4
